Paper: PMC7443321
Source: Rummagene, which extracts columns of genes from supplementary tables. Genes are given as human symbols even where the study used another organism, and not in the table's order.

Column: peerj-08-9793-s003.docx-0-Gene; peerj-08-9793-s004.xls-Arkusz1-Gene
Caption: transcripts was observed for KTCN and non-KTCN individuals. Relative gene expression is presented in **Table S3**  Relative changes in gene expression level (rsd %) in the KTCN corneas (KC) compared with the non-KTCN corneas (KR).Mean expression (mean) and standard deviations (sd) are shown  Click here for additional data file
Genes (36): ACTB, BMP1, CCN2, COL21A1, COL5A2, CTNNB1, DNMT1, DNMT3A, DNMT3B, DOCK9, EZH2, FGF9, HGF, IL1RN, LOX, PROB1, SKP1, SLC4A11, SMAD7, SPARC, TEAD2, TEAD3, TEAD4, TGFB1, TGFB2, TGFB3, TGFBI, TGFBR1, TGFBR2, WDR33, WNT5A, YY1, YY1AP1, ZEB1, ZFYVE9, ZNF469

Column: peerj-08-9793-s002.docx-0-Gene_symbol; peerj-08-9793-s002.docx-0-ENSEMBL_ID
Caption: the eye or disease development. The complete list of studied genes is presented in **Table S2**  Genes selected for RT-qPCR analysis using Real Time ready Custom Panels (Roche)  Click here for additional data file
Genes (47): ACTB, BMP1, BMP4, CCN2, COL21A1, COL5A2, CTNNB1, DNMT1, DNMT3A, DNMT3B, DOCK9, EZH2, FGF14, FGF9, GAPDH, HGF, IL17B, IL1RN, IL6, IPO8, LOX, MORC1, PLEKHA7, PPP2R2B, PROB1, SKP1, SLC4A11, SMAD7, SMAD9, SPARC, SYN2, TEAD2, TEAD3, TEAD4, TGFB1, TGFB2, TGFB3, TGFBI, TGFBR1, TGFBR2, WDR33, WNT5A, YY1, YY1AP1, ZEB1, ZFYVE9, ZNF469
